Paper: PMC3155257
Source: Rummagene, which extracts columns of genes from supplementary tables. Genes are given as human symbols even where the study used another organism, and not in the table's order.

Column: v1.xml-Table_4-Feature-ID
Genes (11): ATP5PF F10 F11 F12 F2 F3 F5 F7 F8 F9 MAMLD1
